Paper: PMC10545490
Source: Rummagene, which extracts columns of genes from supplementary tables. Genes are given as human symbols even where the study used another organism, and not in the table's order.

Column: mmc3.xlsx-Membrane-Unnamed_2
Caption: Table S3. Fractionated western blot raw data
Genes (5): PKP2, CTNNB1, CDH2, ATP2A2, JUP
